Paper: PMC10614793
Gene lists read by software from the paper's tables and supplementary files (Rummagene). Names were converted to human gene symbols, whatever the organism studied; row order is not kept.

Column: media-2.xlsx-Table_ST2-Unnamed_3
Caption: curve of 0.73 – 0.95 for the fusion events simulated at 100X (Figure S2C, **Table ST1**)
Genes (41): ELAPOR2, GNGT1, CFAP251, SQSTM1, TSBP1, GTF2IRD2, KIF4A, AKT3, MET, CCDC126, RSKR, GSN, MTCH2, CNN2, ARPC1A, YES1, PSMD12, WWP1, CPSF2, IGSF1, ZFP64, FBXL5, STEAP1B, LIN52, OLFM3, CHM, PSMD5, RPL7L1, LRRC69, SUPT20H, SELENON, ZNF45, GTF2H5, FCF1, DCBLD2, GATC, C2CD3, SYT1, FADS1, TPRA1, TMEM69
